Paper: PMC10920108
Source: Rummagene, which extracts columns of genes from supplementary tables. Genes are given as human symbols even where the study used another organism, and not in the table's order.

Column: JEV2-13-e12418.nxml-TABLE_2-NSCLC_patients
Genes (6): ALK, BRAF, EGFR, KRAS, ROS1, TP53

Column: JEV2-13-e12418-s001.docx-2-Tumor_marker
Genes (6): BSG, CD274, EGFR, MUC1, ROR1, ROR2
